Gene lists read by software from the paper's tables and supplementary files (Rummagene). Names were converted to human gene symbols, whatever the organism studied; row order is not kept.

Genes (5): TNF, SERPINE1, CCN2, GAPDH, ICAM1
Column: JOBES2010-136502.nxml--Gene
Caption: vascular cell adhesion molecule (VCAM)-1, and glyceraldehyde-3-phosphate dehydrogenase (GAPDH). Primer sequences are listed in **Table 1**  Primers for real-time PCRTGF-betaCTGFPAI-1Nox247phoxTNF-alphaICAM-1VCAM-1GAPDH

Paper: PMC2911582
